Gene lists read by software from the paper's tables and supplementary files (Rummagene). Names were converted to human gene symbols, whatever the organism studied; row order is not kept.

Genes (9): BFAR, OTUD7B, PRKN, PTPN22, RASD2, SIRT2, SMAD7, TRIM72, UBA7
Column: cells-11-02009.nxml--Protein-Coding
Caption: and consistent with the same trends in transcriptome when cells were overexpressed with RIG-I (**Table 1**)  qPCR was used to verify the ubiquitination and autophagy-related DEGsPTPN22UBA7RASD2PRKNSMAD7TRIM72OTUD7BSIRT2BFAR

Paper: PMC9265583
